Paper: PMC5566975
Source: Rummagene, which extracts columns of genes from supplementary tables. Genes are given as human symbols even where the study used another organism, and not in the table's order.

Column: fmicb-08-01583.nxml--Samples
Caption: The initial microbial diversity was evaluated in both MS and PG samples (Table **1**)  Richness and diversity of microbial communities in marine sediment (MS) and phosphogypsum (PG) samples of Sfax (Tunisia), and in the sulfate-reducing enrichment cultures from MS (as inoculum) using sodium sulfate or phosphogypsum (PG) as sulfate sourceMSPGSFSLSASPFSPLSPA
Genes (5): JUP, MTR, SEC14L2, SFTPA1, SGPL1
